Paper: PMC4322431
Gene lists read by software from the paper's tables and supplementary files (Rummagene). Names were converted to human gene symbols, whatever the organism studied; row order is not kept.

Column: v1.xml-Table_1-Toll-like_receptors_gene
Genes (9): TLR4, TLR5, TLR6, TLR1, TLR7, TLR2, TLR3, TLR8, TLR9
